Paper: PMC7387655
Source: Rummagene, which extracts columns of genes from supplementary tables. Genes are given as human symbols even where the study used another organism, and not in the table's order.

Column: fgene-11-00753.nxml--Gene
Caption: But there are limited studies which report population specific mutations in Indian RP patients (**Table 1**)  Information on summary of mutation studies in Indian RP patientsEYSCRB1MERTKPRPF31FAM161ANR2E3
Genes (6): NR2E3, FAM161A, MERTK, CRB1, EYS, PRPF31
